Gene lists read by software from the paper's tables and supplementary files (Rummagene). Names were converted to human gene symbols, whatever the organism studied; row order is not kept.

Genes (5): CA4 FOS MMP9 PLBD1 VCAN
Column: 42003_2020_1336_MOESM16_ESM.xlsx-Sheet1-Gene; 42003_2020_1336_MOESM10_ESM.xlsx-Sheet1-Unnamed_0; 42003_2020_1336_MOESM14_ESM.xlsx-Sheet1-Unnamed_0
Caption: Supplementary data 13

Paper: PMC7589468
